Paper: PMC5099142
Source: Rummagene, which extracts columns of genes from supplementary tables. Genes are given as human symbols even where the study used another organism, and not in the table's order.

Column: Data_Sheet_1.docx-2-Gene
Caption: Supplementary Table **1**  Click here for additional data file
Genes (21): APOBEC4, CASP10, CEBPE, CEP350, CYP27A1, DENND4C, DHDDS, DMRTA2, FCRL2, HSD3B1, IGSF3, IGSF9, MINDY1, MPL, SDR39U1, SPHKAP, STK16, TRIM46, UBAP1, UBXN11, UNC13B

Column: Data_Sheet_1.docx-3-Symbol
Caption: Supplementary Table **1**  Click here for additional data file
Genes (166): ABCA4, ABL2, ACOT11, ACP6, AGL, ALG6, ALX3, AMIGO1, AMPD1, AP4B1, APOBEC4, ASPM, ATP1A4, ATPAF1, AXDND1, BCL9, C1orf50, C8A, CACNA1S, CAPZA1, CD1C, CELSR2, CEP350, CEPT1, CFHR2, CHIA, CITED4, CMPK1, CNN3, COL11A1, COL24A1, COLGALT2, CRCT1, CTSS, CYP4A22, DDR2, DDX20, DENND2C, DMRTA2, DMRTB1, DPT, DPYD, DUSP12, EBNA1BP2, EDEM3, EFCAB7, ENTREP3, ETV3L, EVI5, EXTL2, F5, FAAH, FCER1A, FCRL1, FCRL2, FCRLB, FGGY, FLG, FMO4, GABPB2, GBP1, GBP6, GJA5, GLRX2, GNAT2, GPR25, GPSM2, GTF2B, HCN3, HENMT1, HFM1, HIVEP3, HMCN1, HOOK1, HSD3B1, HYI, IFI16, IGSF3, IGSF9, IPO9, IVL, KIF2C, KIFAP3, LAMC1, LAMC2, LIX1L, LRRC7, LRRC8B, LRRC8C, MAGI3, MIER1, MINDY1, MOB3C, MPL, MRPL37, MSH4, NCF2, NEGR1, NPHS2, ODF2L, ODR4, OMA1, OR10J1, OR6P1, OVGP1, P3H1, PAQR6, PATJ, PDE4DIP, PEAR1, PIAS3, PIGK, PIK3R3, PKLR, PODN, POLR3C, PPM1J, PRPF38B, PRRC2C, PRUNE1, RBM15, RBMXL1, RFX5, RHBG, RNF220, RTCA, RWDD3, SEMA6C, SGIP1, SHCBP1L, SLC27A3, SLC44A5, SLC5A9, SMG7, SPATA6, SPRR3, SPTA1, TARS2, TBX15, TBX19, TDRD5, TEX35, TMEM125, TMEM59, TMEM61, TNN, TNR, TOMM40L, TPR, TRIM45, TRIM46, TTF2, TXNIP, UBQLN4, UHMK1, UQCRH, UROD, VAV3, VSIG8, WDR3, WDR77, ZBTB7B, ZFYVE9, ZNF281, ZNF687, ZYG11A

Column: Data_Sheet_1.docx-4-ABCA12
Caption: Supplementary Table **1**  Click here for additional data file
Genes (70): ABCB6, ACSL3, ADAM23, ALPP, ANKAR, ANKMY1, ANKZF1, AP1S3, AQP12B, ARMC9, ASNSD1, ATF2, CAPN10, CASP10, CATIP, CCDC141, CCDC150, CDK15, CNPPD1, COL4A3, COL5A2, COL6A3, CRYGA, CRYGC, CYP27A1, DES, DGKD, DNAH7, DNAJC10, DRC11, ECEL1, EFHD1, ESPNL, FBXO36, FN1, GLB1L, GPR35, GTF3C3, HDAC4, IDH1, IGFBP5, ITGAV, ITPRID2, KANSL1L, KIF1A, KLHL30, MYO1B, NDUFS1, NEUROD1, NOP58, NYAP2, OBSL1, PAX3, PDE11A, PER2, PIKFYVE, PLEKHM3, SERPINE2, SPAG16, SPHKAP, STK16, STK36, TMEM198, TNS1, TTN, UNC80, WIPF1, WNT10A, ZFAND2B, ZSWIM2

Column: Data_Sheet_1.docx-5-Symbol
Caption: Supplementary Table **1**  Click here for additional data file
Genes (39): AK2, ALDH4A1, C1orf94, CCDC28B, COL16A1, DHDDS, E2F2, EPB41, EPHA10, GJB4, GRHL3, HSPG2, KIAA0319L, LDLRAP1, MACF1, MAN1C1, MAP3K6, MUL1, MYOM3, NBPF3, OTUD3, PADI4, PHACTR4, PHC2, RAP1GAP, RCC2, RLF, RSRP1, SELENON, SERINC2, SRRM1, SYF2, THEMIS2, TINAGL1, TMCO2, TMCO4, UBXN11, USP48, ZBTB40

Column: Data_Sheet_1.docx-6-Symbol
Caption: Supplementary Table **1**  Click here for additional data file
Genes (22): ALDH1B1, CA9, CCIN, DENND4C, FOCAD, FREM1, FRMPD1, GALT, GRHPR, HACD4, IFNA10, IFNA14, IFT74, NOL6, OR2S2, PLIN2, RECK, RGP1, RIGI, SAXO1, UBAP1, UNC13B

Column: Data_Sheet_1.docx-7-Original_name
Caption: Supplementary Table **1**  Click here for additional data file
Genes (25): ADCY4, ARHGEF40, CARMIL3, CEBPE, CMA1, HEATR5A, KLHL33, LRP10, MMP14, MYH6, OR10G3, OR4K1, OR4N5, PARP2, PCK2, PRKD1, PSMB11, RABGGTA, RBM23, RNASE4, SDR39U1, SLC7A7, SUPT16H, TEP1, TTC5
